Paper: PMC7552537
Source: Rummagene, which extracts columns of genes from supplementary tables. Genes are given as human symbols even where the study used another organism, and not in the table's order.

Column: 12881_2020_1137_MOESM1_ESM.docx-1-Gene
Caption: rare, being limited to 2/179 cases in GENIE and 1/56 cases in TCGA. (Fig. **S1**)  Additional file 1
Genes (34): OSBP, DYNC1H1, TNFSF14, FSCN1, PCK1, ARFGEF2, PADI1, MRGPRX3, ZNF512B, MAP7D1, PDE4D, PTPRO, DSCAM, L1TD1, GLI1, ABCG1, ST6GALNAC5, HTT, EPG5, TINAG, E2F7, LAMA2, PSME4, CSMD1, PCDHA8, TEX15, DNAH11, HIP1R, ST18, NF1, ANKLE1, KIAA1210, ZNF804A, OR3A3

Column: 12881_2020_1137_MOESM1_ESM.docx-2-Cancer_gene_census
Caption: rare, being limited to 2/179 cases in GENIE and 1/56 cases in TCGA. (Fig. **S1**)  Additional file 1
Genes (6): PTPRB, SALL4, ATF1, CDK4, HOXC13, KLF4
